Paper: PMC9966046
Gene lists read by software from the paper's tables and supplementary files (Rummagene). Names were converted to human gene symbols, whatever the organism studied; row order is not kept.

Column: ijms-24-04135.nxml--Gene
Caption: using materials from Roche (Roche Diagnostics, Mannheim, Germany). The primer pairs are summarized in **Table 1**  Primer pairs used for RT-PCRFOSNR4A2JUNBCREB1HPRTPPIB *GAPDHMCL1TNFIL8
Genes (9): FOS, CXCL8, CREB1, TNF, MCL1, JUNB, GAPDH, NR4A2, HPRT1
